Source: Rummagene, which extracts columns of genes from supplementary tables. Genes are given as human symbols even where the study used another organism, and not in the table's order.

Genes (10): HNF4A, TP53, YWHAZ, ESR1, MYC, CAND1, FN1, SIRT7, ELAVL1, APP
Column: srep34172.nxml--Symbol
Caption: are all miRNA targets. More information of the ten proteins is also shown in **Table 1**  Top10 proteins by degree in CePPINAPPHNF4AELAVL1ESR1MYCFN1TP53SIRT7CAND1YWHAZ

Paper: PMC5046108
